Paper: PMC11063905 (part 12 of 15)
Gene lists read by software from the paper's tables and supplementary files (Rummagene). Names were converted to human gene symbols, whatever the organism studied; row order is not kept.

Column: mmc2.xlsx-Table_S43-Her2
Genes (342): CLVS2, CP, LRRN1, CDH19, HS3ST4, FGFBP1, NPY1R, HBA2, PTX3, TMEM179, PCSK2, RSPO1, LEP, ADH1B, ALDH3A1, PLA2G2A, CA3, GFRA1, KLK7, OLFM4, TMEM213, PIP, UGT8, ANKFN1, C4BPA, KLK14, FGFBP2, AQP4, KLK5, KLK6, CCL18, LRP1B, CIDEC, MIA, IRS4, PTPRT, DEFB132, BMP5, SLC19A3, ALB, MARCO, MT1M, PGR, DEFB1, KCNK3, OBP2B, DSG1, LRRC2, KCNC2, ADAMTS15, TSPAN8, SAA2, MMP20, SFRP1, ACKR1, LTF, BRINP2, ABCA13, KLK8, SLC7A10, NTS, KLK10, STC2, FAM3D, KLK3, S100B, CSN2, MPPED1, KRT6A, RPL3L, MYH1, KCNJ3, FOLR1, GLYATL2, CPA4, HMGCS2, PZP, RERGL, TDRD1, TRDN, SMYD1, APOD, ATRNL1, ATP13A5, LGALS12, DMBT1, DES, SLC6A15, GPR12, PIK3C2G, CASP14, CYP4Z1, HP, GPD1, NPY5R, TNMD, IGSF1, ALOX15B, ONECUT2, SLCO1A2, TFPI2, ROPN1B, BNC1, SCRG1, FAT2, CIDEA, ODAM, CSN1S1, SLC34A2, TPSAB1, PRSS12, NHLH2, C14orf180, C6, C1orf116, CLDN10, UGT2B4, SCGB2A2, SORCS1, AQP7, LMO3, KRT15, FOXI1, KCNQ2, SLC6A2, LHCGR, SERPINB5, DCT, ADCYAP1, LRRC3B, APOB, SLC13A2, BMP3, CCL19, MAOB, DIO3, TMPRSS3, DPP6, CCL21, LY6D, MLXIPL, AGR3, FABP7, CYP4F22, FUT6, KCNIP2, MUC4, SLC1A6, IGFBP1, EPHA7, DAPL1, PTPRZ1, GABRA4, MCCD1, SPIB, KCTD14, TNNT1, NRXN1, CA6, CALML3, ART4, CAPN6, LRP2, MYOC, CYP24A1, KRT5, CYP2A6, LIPG, MT1G, CHRDL1, CDH12, CHST9, ARHGAP36, HBB, S100A1, CECR2, GSTA1, SPX, KBTBD12, SLITRK3, FREM2, VTCN1, ALDH1L1, PPP1R1B, MMRN1, SYNPO2L, MPZ, HPGD, CD207, BPI, EDN3, GYS2, PPP4R4, PLIN1, PI3, AMPD1, MAPT, CTSG, C6orf15, ANGPTL7, TUNAR, GLYAT, TAT, BCHE, NEUROG2, KRT17, BTN1A1, COX6B2, CCL14, SCGB3A1, SAA1, ATP6V1B1, DLK1, ELMO3, SCGB1D2, FMO2, AQP5, PROM1, COL17A1, PKP1, SLITRK1, LGR6, TNNT3, CSN3, CPA3, PEBP4, HEPACAM, GRB14, PLIN4, ANXA8L1, RBM24, AARD, SERPINA12, C1QL2, COL2A1, SPAG6, CRABP1, CHRNB2, WFDC2, SCARA5, CST9, ANTXRL, TRH, MLC1, CADM3, KRT14, SLC6A14, SULT4A1, MMP7, FDCSP, CMTM5, TF, MATN4, TMEM132C, CA4, ADIPOQ, NLRP5, CBLC, FABP4, C10orf90, ROPN1, TRIM55, GPM6A, POU6F2, MUC6, CBLN1, PIGR, CRTAC1, SCNN1G, GLRA3, VGLL1, SPHKAP, CHAD, KRT6B, MUC15, SACK1E, STAC2, KRTAP3-3, CXCL5, ANKRD30A, MYBPC1, SERPINA11, SDR42E1, KRT23, PROK1, RBP4, SAA2-SAA4, SOSTDC1, CA8, RASSF10, CD300LG, NDP, LIPE, UCP1, FBXO2, CLEC3A, GABRP, LALBA, PEG10, WIF1, FBXO40, DSG3, CYP4F8, PI15, KLK11, OSR1, PLP1, DCX, DSC3, BBOX1, FGL1, MEOX1, PRSS21, TPSB2, GABRG3, ALX4, BEX1, SERPINA10, SHISA3, PCOLCE2, NTRK3, ANXA8, TIMP4, PI16, NOS1, SP5, ELF5, MYL7, TTYH1, KCNJ16, FAM135B, SERPINA6, KRTCAP3, MAPK4, C7, SCGN, GPIHBP1, PSORS1C2, C19orf33, PGLYRP2, NPY2R, GDF10

Column: mmc2.xlsx-Table_S43-LumA
Genes (1084): NELL1, EDN3, TRIM29, HSPB7, C7, DHRS7C, PTPRT, MFSD6L, SCGB3A1, MCHR1, FOXI2, MMP20, PCSK1N, SLC22A3, MKX, FAM180B, ACTG2, SPINK8, CAPN6, BPIFA1, APOD, GJB1, PEG10, SHISA3, LPO, SLITRK1, BCHE, SLC5A1, CXCL2, KCNE5, FOXI1, CMTM5, HPX, WSCD2, MGST1, MYL11, PCDH9, PKP1, CHST8, ALOX15B, CA2, CCL19, CLDN6, GDF10, CBLN2, TEKT1, SLC6A15, SLN, AQP5, HSD17B13, NPHS1, XDH, STAC2, SLC15A1, SEZ6, MAGEA8, STC2, KRT16, SHISA9, CLEC3A, PAEP, PSG4, MAP7D2, GFAP, AADACL2, PNMA5, ANO3, PNLIPRP3, EPHA8, ATP2A1, CKMT1B, MALRD1, SLC13A5, ENHO, ECEL1, RBM24, ORM2, PIP, CRISPLD1, IAPP, TAT, CDH19, SLC12A1, CGA, TMT1B, LACRT, FLG2, RGR, PI16, EGF, ARHGAP36, MATN4, SPAG6, ART4, EML5, AKR7A3, OBP2A, KRT24, KLK8, ALB, CCL28, ATP13A4, FOLR1, NRG3, PGC, HSD3B1, NRG2, CAMP, CHD5, STMN4, PCDHA11, CNR1, LDHC, MYBPC2, FBP2, LPL, LEMD1, KLHL41, MAGEB4, CTAG2, RLN2, SLC2A4, POU6F2, RNF183, ACTL6B, BNC1, ACVR1C, RARRES1, DPP10, GFRA1, S100P, NCAN, VGLL2, SYT4, MUC16, BMP3, ABCC12, PCOLCE2, MPZ, VSTM2L, SLC7A10, AMBP, CAPN3, ZP2, PITX1, GABRG3, KRT13, SAA2-SAA4, C1QL4, NTF4, CSN1S1, CSN3, GHRH, SCGB1A1, SLC5A7, TBX10, SERPINB5, WFDC5, CXCL3, CRNN, KRT1, DMRTC2, PROKR1, GPD1, WT1, MEOX1, SCGB2A1, TKTL1, GPR158, CRYBA2, KCNQ2, IRS4, HSPB6, CDHR5, FCN2, C6orf141, CCL14, ZBTB16, FAM181B, SLC18A1, LRRN4, MUC13, PSAPL1, BMP5, SORCS3, CHGB, NRXN1, CASQ2, CA10, UPK1B, LIPF, UNC80, SLC6A4, FGFBP2, CNTN6, SLC34A2, NPY5R, PTHLH, UGT3A2, CYP4F8, PCDH10, CRTAC1, CTXN3, KCNU1, NR1H4, ATP6V0A4, APOB, CNTFR, TH, FABP4, LMO3, MPPED1, KRT6B, GPX2, WFDC6, SLC22A31, PLA2G2A, S100G, RTL1, FZD9, GPC5, PRSS33, NOS1, B3GNT3, C9, GABBR2, SPX, GLRA3, COL11A2, PLCH1, SLC30A8, ADCY8, MYL3, KCNJ16, C2CD4A, KRT6A, MPV17L, SDR42E1, PKHD1, C10orf90, HPSE2, MYPN, ANXA8L1, AKR1B10, HOXC12, HAP1, OLFM4, CAMK2B, SLITRK6, LCT, CERS3, NRSN1, CTNND2, RBFOX3, GJB3, KLK13, KLHL40, NPY2R, TFPI2, CYP17A1, OLFM3, SLC6A11, PROM1, TRIM63, MYBPC1, CLDN18, CASP14, CES1, KRT75, SPRR2A, SCGB1D2, MRGPRX3, SFTPA1, HAO2, MOGAT2, NDP, ZIC2, RPS4Y1, SERPINB4, AMER3, SLC6A17, PGLYRP2, ACTN2, SLC6A3, SLC39A12, GNG4, NLRP5, CLDN10, CCL13, CRHR1, ELFN2, CA3, CFTR, INA, SERPINA6, VSTM2A, ZFP57, SORCS1, GLDC, PPP1R3A, TENM2, HAPLN1, ARX, OBP2B, HYDIN, DDC, AQP9, FAM178B, ITLN1, GABRA3, SCGN, THRSP, TNNI1, AGBL1, CNTN2, TYRP1, ANKRD1, NEU4, EEF1A2, C8B, DNASE2B, CA9, POU3F2, ALDH1L1, PSG5, CHST4, DCDC2, FUT3, GRIA4, SCARA5, GABRE, RHCG, RALYL, GPR88, FGF10, SOX2, MYOM1, CERS1, KIAA0319, LGALS7, SIX3, KLK5, ALDOB, SLC36A2, FGG, KRT83, KRT14, POU5F2, KRT23, CYP1A1, CAV3, KLHDC7A, LRRC2, DIRAS2, HOXB8, EPHA6, GFRA3, PAH, BRINP2, FREM2, NOBOX, ISX, KCNH8, SMR3A, OTX1, PTPRZ1, TRPV6, SULT1E1, ZNF804B, CRP, CXCR1, COL9A1, A2ML1, GRIA3, HBA1, CA4, TMPRSS11A, ROBO2, GZMK, ATRNL1, AQP7, PKHD1L1, ROS1, RIC3, MMP12, ARHGDIG, SULT1C3, PDIA2, KRT17, HSD3B2, CRABP1, GPR26, FAM135B, PDZK1IP1, PNMT, GRIK1, LGALS7B, SLC2A14, TM4SF4, VGLL1, PTCHD3, CEL, HSD17B2, B4GALNT2, DNER, TMEM100, FGA, FRMD1, QRFPR, ZFP42, OPRK1, TNNC1, KIRREL2, HRK, SAA2, GSTA1, LALBA, LIPK, NHLH2, KCNG1, DCX, CLEC10A, NR2E1, NCMAP, XIRP2, CACNG6, PADI3, SCG3, HEPACAM2, VTCN1, KCNJ6, AK5, LBP, S100A6, SLC6A2, FCRLB, APOA1, FABP1, CD300LG, MARCO, KCNIP2, SLC13A2, MT1H, SP7, CUX2, ARPP21, SPINK5, LRRC38, KLB, HTR3A, MT1G, TGM3, SLC28A2, KRT31, PLIN5, KRT4, NCCRP1, LOC102724971, SYT13, CPLX2, SERPINA11, KLHL33, SCGB2A2, PCSK2, CXCL17, SPRR2D, SPRR1B, HBB, ITIH2, MYL7, ATP1A4, CA6, CRISP2, MT1A, XAGE3, MYH2, ALDH3B2, AQP4, TIMP4, DLX1, NMRK2, SLC1A6, PSAT1, GPER1, MUC6, LEFTY2, COX6B2, LGR6, GJB5, CALN1, PTX3, DEFB1, UGT1A7, PPP4R4, GOLT1A, SLITRK3, CT83, EN2, FBN3, SCRG1, DSG1, SLC26A7, ELF5, OCA2, ARHGAP40, UGT2B7, UGT2B11, CD1A, MUC21, FIBCD1, KLK14, ATP12A, KLK7, GLYATL2, SULT1C2, CACNA1S, HGD, KLK12, CD36, MAG, ADH1C, HPD, KRT32, SFTPA2, TRPA1, PIGR, CDK5R2, CNGA3, HIF3A, SBSN, CD24, PZP, GABRB3, SPMIP5, GABRA2, SIK1, BRINP3, SLC7A2, TF, CACNA1I, CTSE, LIPE, MYOT, FUT6, PI3, AMTN, PYURF, MYO18B, PPP1R1A, PLA2G3, IGFL1, C6orf15, NKX1-2, DLK1, DDX3Y, GSTA3, TFF2, TNMD, APOBEC2, KCNC2, FOXJ1, PRAME, ANGPTL7, SLC27A6, PRSS12, ADIPOQ, CAPNS2, UGT2B28, VGF, DRD1, TCAP, CLCA4, UNC5D, PGR, MYOM2, LOC102723407, NKAIN1, SMR3B, CFD, PXDNL, KCNS1, ABCA13, OXGR1, AREG, GSTM5, CWH43, CIMIP1, TAGLN3, TFF1, CDH10, BTN1A1, FAT2, CCL18, OGDHL, NETO1, CARD18, CHAD, LYVE1, CHRNA2, IRX1, MGAM, SSTR1, IVL, PAX1, C6, FGB, KLK3, C4BPA, UGT2B15, HOXB13, HOXC11, AGR3, CCKBR, SMCO1, SIM1, CSF3, SLC4A4, WIF1, SAA1, LCN2, CHRM1, DRC1, ADH1B, MYL2, FOSB, SFRP5, CKM, CR2, SERPINB3, NTNG1, TMEM132C, OLAH, MMP7, FLG, TDRD9, MEPE, COX6A2, MAGEA11, ANTXRL, LHX9, CLCA2, GC, TDRD1, CFHR5, IP6K3, CNGA1, ASIC2, ROPN1, PLIN1, BRSK2, TMPRSS4, SFTPB, CLVS2, PEX5L, PVALB, ADCYAP1, GNAT3, POPDC3, OVCH1, GJB6, MS4A15, CLDN2, TRPM8, SLC26A3, TMEM179, PRRT4, NBPF6, CHRNA9, SLC19A3, CHST9, PMP2, TENM1, XK, LYPD6, PCP4L1, AKR1C2, MT1M, UGT1A6, CPA4, NLRP2, NME2, SLCO1A2, KNG1, TUNAR, MIA, POTEJ, CYP4Z1, KCNH5, TUBB4A, NOG, DEFB132, KRT15, NEUROG2, SERPINB13, FOXL2NB, CYP11A1, LMOD2, SLC9A2, TRIM67, ICAM5, PIF1, KRTDAP, RYR1, ACMSD, FAM3D, GNMT, PRSS1, PIK3C2G, SCN1A, HS3ST4, DES, GJB7, HMGCS2, ATP13A5, CIDEC, NXPH1, RAET1L, GP2, HPGD, DPYSL5, LDB3, SERPINA10, PCSK1, IYD, ACE2, SLPI, SDR16C5, CYP2A7, HS6ST3, NR5A1, GYS2, ADH7, SPRR1A, ACTN3, GPM6A, APOC3, MRAP, S100A2, TNNT3, SLC5A8, KRT40, PHKG1, MROH2A, EMILIN3, KLK11, CP, IRX6, DSG3, OXTR, DUSP26, NOL4, SLIT1, FOXN4, LGI1, ABCA8, NWD2, S100A14, MYOZ2, TCF21, CDH12, MS4A18, HS3ST6, SEMA3E, IGSF1, SMN2, UCP1, SLC8A2, IGDCC3, DMBT1, ASB5, CLEC4D, ADRB1, CXCL5, SMTNL2, TMEM213, TCL1A, HRCT1, FREM3, TRH, SOSTDC1, CES3, KRT9, EGFL6, LGALS12, SLC28A3, SNX31, RBP4, FCER2, DSC3, IL20, ALDH3A1, MUC15, CSRP3, TRDN, TSPAN8, SPHKAP, PPP1R27, SRL, GDF9, HOXC13, ADRA1A, TNNI2, CHI3L2, CLDN8, AICDA, CYP4F22, FDCSP, MAGEA3, CXCL13, MSMB, ACTA1, LTF, CRISP3, FBXO40, ABRA, MYOC, DKK1, ONECUT2, KBTBD12, GYG2, MYOG, GPIHBP1, LMOD3, PRKAG3, C2orf72, STAR, GSTA2, LHFPL4, GABRA4, RLBP1, FGF4, GABRQ, PRR18, NPPC, PCP4, DAPL1, MYH1, SCEL, KIF1A, MUC4, HEPACAM, EREG, FSD2, PLP1, CEACAM7, BBOX1, AADAC, MYBPC3, PROK1, CALML3, COL2A1, OLIG1, PLIN4, NR0B1, MYL1, FBLL1, TFAP2B, KRTAP3-3, NEB, TTN, FGF14, FABP7, S100B, MAPK4, EPHA7, FAM9C, PHF21B, ADAM2, ASB11, RERGL, ADAMTS19, TNNC2, KRT81, SYT8, MUC19, NTS, RIMS2, KRT6C, GLB1L3, BEX1, ITIH1, TTYH1, SGCG, NPAS4, TPH1, SLC3A1, C19orf33, RIMS4, TUBA3E, CALML5, VTN, CSN2, ARC, FGL1, FGFBP1, PPP2R2C, CYP24A1, C11orf86, SYNPO2L, HSPB3, ODAM, MYOZ1, LYPD4, GABRP, B3GALT5, FSTL5, SLC25A48, SERPINB7, TMPRSS6, PRKAA2, PTGDS, SERPINA5, FOXI3, CRYM, ART3, IGLL5, KCNK3, DCD, SLC7A4, CLDN19, FGFR4, PENK, TFDP3, IL13RA2, MSLN, CRYAB, FOXA3, CYP2C8, LRRC31, ORM1, POU3F3, NKX2-5, PRG4, SPRR2E, SLC6A14, S100A8, AWAT2, GRPR, COL17A1, WNK4, PTPRN, CYP4X1, CNTNAP2, MYLK2, PLA2G4E, DACT2, SNAP25, ACY3, C1QL2, CHODL, MLIP, AGTR1, MUC5AC, PEBP4, AKR1B15, SOX8, PLA2G2D, CCL21, CHGA, IL6, LY6G6C, SYT9, KLK2, PAX5, PRSS21, GADL1, S100A1, WNT6, CXCL14, INSM1, PAPPA2, CHRDL1, FATE1, DLX2, SYCP1, SFRP1, TMC3, PTCHD1, CXCL6, KCNF1, SOWAHA, GRB14, TRIM54, PPP1R1B, TMPRSS11E, GPR12, GLYAT, CYP2A6, CYP19A1, BPIFB2, TAC1, DCT, LGR5, HOXD13, TRIM55, NDST4, CST9, LY6D, KY, CIDEA, MLXIPL, NPY1R, KCNC1, GLP1R, SPOCK3, SLC5A5, SPTSSB, LRP1B, PCSK9, ASCL1, LHCGR, GFY, S100A9, IGFBP1, SERPINB2, ISG15, AGXT, RASGEF1C, PPP1R14C, ATP2B2, CFAP95, UGT2B4, KLK10, KCNJ3, FCGR3B, KRT5, G0S2, MYF6, USH1C, SLC26A9, DNAH11, ROPN1B, KNDC1, NMU, C14orf180, GABRG2, ANKRD30A, CTNNA2, GRID2, NPY, ANK1, SMYD1, CAPSL, MAGEB2, LRP2, CPB1, KRT77, NRAP, MYH7, MAGEB17, PON1, CPB2, CCL20, SACK1C, CELF5, MLC1, EN1, HP, HBA2, CASQ1, PRODH, SP9, IFITM5, CITED1, SGK2, NBPF4, ERVFRD-1, LEP, PON3, C10orf71, DRD2, RASSF10, IL22RA2, SMPX, CSMD3, CALB2, AMPD1, RPL3L, KCNJ13, KLK6, PI15, ACSBG1, EYA1, CHRDL2

Column: mmc2.xlsx-Table_S43-LumB
Genes (490): MAPK4, KRT16, PPP1R1B, CA4, ITIH2, MPPED1, SLC6A2, SLITRK1, MYOC, DSG1, MYF6, LEP, ACKR1, NCMAP, SCRG1, AQP5, CRISPLD1, CA2, KLK14, FUT6, CAMK2B, TNMD, TRIM63, HBB, SPIB, EDN3, AARD, FABP4, OLFM4, CSN3, ANKRD1, BMP3, SLC26A3, AQP7, GLRA3, GPRIN2, TUNAR, DPP6, PRAME, COL2A1, C8B, GABRQ, SLC7A3, KLK6, CXCL5, ANKRD30A, PRODH, SAA2-SAA4, GPX2, MOGAT2, CALML5, CLEC3A, CHRM1, LHCGR, CUX2, KRT14, BEX1, ANTXRL, UCP1, ADRB1, CRYM, PTPRZ1, APOB, PROK1, KRT6C, EPHA7, CCL14, CR2, CCL21, NPY5R, MMRN1, ABCA13, S100G, FGFBP2, CADM3, SLC13A2, HMGCS2, CRABP1, AKR1B15, IGFBP1, MEOX1, ALDH3A1, SCNN1G, STAC2, MMP20, CLCA4, GJB1, ACE2, GJB3, KRT6B, CYP4F22, GLYATL2, KCNIP2, SLCO1A2, SERPINB2, CXCL17, VTCN1, FBXO40, S100A2, PPP1R14C, PLIN1, KIF12, BPIFB2, LIPE, GABRA4, SLC28A3, DEFB132, GRP, SYT13, KCNC2, LACRT, C1QL2, ROPN1, FZD9, OLAH, BRINP3, C10orf90, TRPV6, DCDC2, MYH1, ASB11, POPDC3, SCGB2A2, TRDN, C7, DLX1, HS3ST4, CBLC, SPOCK3, SLPI, PCDH9, MARCO, RHCG, DMBT1, FGFBP1, CFAP46, LBP, CPB1, CP, DKK1, CHI3L2, IVL, ATP6V0A4, PI16, CYP11A1, CNGA1, PPP1R1A, SYT8, AGR3, LY6D, SFRP1, KRT31, CSRP3, SERPINA6, SCGB2A1, TFAP2B, HPGD, RBP4, FGB, CA3, MT1A, TSPAN8, CNR1, ACY3, LTF, CSN2, KLK10, PROKR1, IRX4, BCHE, LGALS12, HABP2, GRIA3, SLC9A2, BPIFB1, PRG4, ABRA, NDP, CRHR1, CSN1S1, PROM1, LEMD1, PCOLCE2, TF, ATP6V1B1, FOXI1, SCARA5, GABRP, BRINP2, SLC7A4, OBP2B, LALBA, TAC1, KRT24, DLK1, UNC5D, MSLN, NR0B1, MS4A1, SPX, IGDCC3, GSTM5, SCN7A, ALX4, S100A1, NXPH1, CA9, TNNI2, AK5, PRSS33, ANXA8, CYP2A6, COL4A6, UGT2B7, KLK3, ART4, SOSTDC1, KBTBD12, SPHKAP, GSTA1, GABRA2, DCD, LMOD2, CYP4F8, SHISA3, KLK2, ECEL1, MUC15, PRKAA2, SERPINB5, FREM2, SLC34A2, ADH1B, SLC5A8, PEG3, GRIA4, UGT2B11, NCAN, SCGN, GFRA1, PPP1R9A, SLITRK6, CITED1, KCTD14, ATRNL1, HSD17B2, OCA2, SPRR1B, GDF10, LGR6, CST9, SBSN, SACK1E, CXCL2, AREG, SMR3B, CLCA2, CSMD1, AMPD1, PTCHD1, CKM, NPY2R, LCN2, C4BPA, LIPG, FDCSP, MYOT, PI3, PIP, PKP1, IGSF1, SAA2, COL17A1, ALB, KLHDC7A, DSC3, FOSB, SLC27A6, DNER, SCGB3A1, CHAD, DSG3, XDH, ALOX15B, SMYD1, IRS4, MYL7, PCP4, ALDH1L1, VWDE, KLK11, AGTR1, CIDEC, FOLR1, ROPN1B, SDR16C5, TMEM132C, CA6, CHRDL1, PCSK2, MRAP, CYP1A1, PIGR, SAA1, KRT5, CCL19, AMBP, SCGB1D2, ATP13A4, BLACAT1, CLIC6, GJB5, PLA2G2A, FABP7, HEPACAM, CLDN10, SSTR1, KRT81, STC2, GABRG3, ODAM, CAPN6, SLC6A14, KLK5, ADIPOQ, BBOX1, MASP1, KCNC1, PENK, AKR1C2, CDH12, LGALS7B, CYP24A1, IL33, GPR12, C6orf15, CNTFR, LPAR3, SYNPO2L, VGLL1, G0S2, TAT, NTS, FCER2, KLK8, HEPACAM2, SLC5A1, UGT2B15, BMP5, MMP12, APOD, SPAG6, PEBP4, SGCG, ANGPTL7, ERICH5, MYL3, FGF10, MLIP, KCNK3, HRC, UGT2B4, GPD1, ACTG2, MYBPC1, ADH1C, LAMC2, CHRDL2, LOC102723407, CLDN8, CYP4Z1, SLC2A4, POF1B, ATP13A5, SEZ6L, GLYAT, SPMIP5, KRT17, ABCA8, SYT9, NWD2, FGA, CASQ2, FBXO2, SACK1B, WNK4, ACVR1C, SIM1, B3GALT5, AADAC, NKX1-2, DCX, ADCYAP1, HP, CD300LG, CIDEA, MUC16, DES, BPI, TMEM213, ALDH3B2, FGG, HPSE2, NTNG1, ASB5, SCG3, PLIN4, GPM6A, CPA4, PDZK1IP1, RERGL, MUC13, FGL1, NEUROG2, GPR88, KRT83, HAS1, SLC19A3, KRT77, MYOM2, GRIK1, UGT2B28, SOX8, PNMT, DCHS2, ELF5, SLC7A10, SEC14L6, TRIM29, KRT4, BTN1A1, NPY1R, GPR26, SORCS1, THRSP, KCNJ16, NOS1, TTYH1, VIPR2, C14orf180, RYR1, WIF1, CALML3, CDH19, PKHD1, FAM181B, OXGR1, KLK13, UGT2B17, KRT15, NLRP5, LRP1B, KRT6A, FAM3D, NSUN7, PLP1, COL9A1, LRP2, ARHGAP36, PIK3C2G, ROBO2, MPZ, KRT23, AGXT, MIA, TFPI2, S100B, SLC6A15, PEG10, CYP2A7, IRX1, ARHGAP40, CHST9, DEFB1, CALB2, SLITRK3, CYP4X1, SULT1C3, CEL, ZBTB16, SULT1B1, C6, PI15, HRCT1, RASSF10, WFDC2, TNNT3, KLK7, HBA2, MUC6

Column: mmc2.xlsx-TableS60-Unnamed_0
Genes (200): HEPACAM, MLXIPL, MS4A18, CPB1, ACACB, CYP4F8, URAD, TFF1, C1QTNF9, GYS2, CHRDL1, SLC26A3, CSN1S1, GSTM5, OGN, CMA1, SCN2B, MYH11, HBA1, RBP4, GPX3, NPR1, TAC1, SCN4A, ALB, GDF10, LRRC3B, ACVR1C, CES1, CIDEC, NNAT, CHRNA2, SLC22A12, ABCA8, LACRT, SULT1C3, CDO1, FRMD1, SGCG, SLC19A3, ALOX15B, FABP4, ASPA, KCNC2, MYH1, RXRG, SLC7A3, OR2L13, PIP, SLC2A4, GALNT15, ADH1C, DPT, ADH1A, FHL1, HSD17B13, IGFBP1, LPL, AADAC, KLHL33, LRRN4CL, ALDH1L1, MAP1LC3C, MMRN1, ABCA10, AQP7, FCN2, AGTR1, ABCA9, BPIFB2, ZBTB16, ITGA7, TNXB, AGR3, ANGPT4, TAT, PDE2A, MAS1L, ADH1B, HMGCS2, HPD, SCGB1D2, MRGPRX2, ADIPOQ, CIDEA, NLRP13, CNN1, TRDN, CFD, ANKRD30A, NLRP8, LEP, LGALS12, SLC16A12, SPX, NXNL1, CASQ2, PLIN1, GABRA2, HSPB6, GLRA3, CRHBP, GPIHBP1, CST9, CA4, SLC14A2, KRTAP13-4, APOB, UGT2B15, DEFB132, LCN6, PFKFB1, ARHGAP36, PLIN4, FOSB, KLB, PLAC9, ERBB4, AOC3, PDK4, MAB21L1, KLK3, IGFBP6, SVEP1, AVPR2, PGR, TTC36, CARTPT, SLC7A10, G0S2, CPA1, CLDN19, PENK, SERPINA11, ITIH2, MAOA, PROKR1, EPB42, LHCGR, GYG2, SCN7A, NEK10, SFTPB, PPARG, SCARA5, CCL14, HBB, FGF10, HBA2, SERPINA6, SCUBE2, PI16, OXTR, UGT2B11, GHR, ITIH5, MRAP, CD300LG, MCCD1, TMEM132C, FAM180B, THRSP, ADRA1A, NPY2R, HSPB7, GPAM, CD36, TNMD, GRIA4, TMEM252, PDE11A, GPD1, CYP1A1, CLSTN2, ABLIM3, LYVE1, C14orf180, PAMR1, PTGER3, SEMA3G, MYOC, SORBS1, ANGPTL5, UGT2B28, KCNIP2, CPED1, MYOM1, ABCB5, CSF3, LIPE, TPSG1, CYP2A6, ABCC8, TCEAL6, TIMP4, BMP3, BTNL9, GHRH, GLYAT, ACSM5

Column: mmc2.xlsx-TableS60-Unnamed_1
Genes (200): FGFBP2, ROPN1B, ALX4, FABP4, S100B, TSLP, DCT, ABCB5, HBA2, MYH11, GFAP, GPD1, C14orf180, LYVE1, MRGPRX2, ABCA10, APOB, MYOC, TNXB, ASB5, CPA1, HBA1, FRMD1, ITGA7, CAPN6, KRT14, ETV3L, GABRA4, FEZF2, PAMR1, SMR3B, TMEFF2, ANGPT4, C6, CCL14, FGF2, CLCA4, KCNIP2, HSD17B13, C1QTNF9, IGSF1, CD36, CIDEC, GLRA3, SPHKAP, SAA1, HS3ST4, PLIN4, MAP1LC3C, NXNL1, NLRP13, PLP1, GDF10, ACVR1C, AOC3, EDN3, CSF3, TAC1, MRAP, LEP, FOSB, HIF3A, LPL, KLB, GPAM, TMEM252, ADIPOQ, SCARA5, NPY2R, PTX3, WIF1, SORBS1, EDAR, MIA, NPY5R, KRTAP13-4, DEFB132, CLEC4G, RPS4Y1, OSTN, CSN3, BTNL9, FXYD1, ROPN1, SERPINA6, NNAT, GYS2, KCNJ16, ACACB, SLC7A10, RNF186, SYNM, KCNA4, ALDH3A1, ACSM5, GLYAT, ITIH5, RERGL, SAA2-SAA4, ABCA9, HBB, TRDN, SGCG, HEPACAM, MMRN1, CSN2, XAGE3, RBP4, TMEM132C, CMA1, HSPB6, C10orf90, ASPA, SFRP1, SMYD1, ABCA8, ADH1B, POU3F3, CA4, TCEAL5, SGCZ, SLC2A4, CA3, MRGPRX3, DES, CD300LG, AQP7, OTC, PI15, LALBA, GPX3, SPX, OXTR, SERTM1, PCOLCE2, MYZAP, SLC7A14, SCN2B, ADH4, GPIHBP1, NWD2, SGK2, GLP2R, FAM107A, OSR1, CA6, CSN1S1, CDH20, MASP1, LHCGR, GABRP, ADH7, CLDN19, TIMP4, ADRA1A, PDE1C, NPY1R, ANGPTL7, FTMT, ALDH1L1, ASPNAT, FHL1, LIPE, PLIN1, SLC7A3, CRHBP, CHRDL1, SPOCK3, PDK4, IGFBP1, HSPB7, CIDEA, LRRC3B, DSG1, TNNT3, SLC22A12, ARHGAP36, URAD, PI16, NTRK2, OR2L13, ADH1A, NLRP5, G0S2, COL17A1, OVCH2, CMTM5, CFD, SLCO1A2, TNMD, ANGPTL5, TMEM100, SLC19A3, CDO1, B3GALT1, FAM180B, CYP1A1, KCTD4, CST9, NMUR1

Column: mmc2.xlsx-TableS60-Upregulated
Genes (200): CD36, FEZF2, GLP2R, TNMD, SGCZ, ANGPTL5, SLC16A7, TMEM100, HBA1, SYNM, XAGE3, MAP1LC3C, SCN4A, AOC3, HBA2, FGFBP2, PDK4, ADH4, CPA1, KLHL30, LHCGR, PRG4, CIDEC, LEP, DPT, HEPACAM, GPR12, MYOC, OLAH, GYS2, BTNL9, KRTAP13-4, HSPB7, S100B, ANGPT1, CRYAB, FABP4, ABCA8, HSD17B13, IL22RA2, KY, SFRP1, LRRC3B, PI16, AKR1C2, MME, KIT, BMP3, MLXIPL, ADH1B, C14orf180, ALDH1L1, APOB, LPL, GRIN2B, ADRA1A, RNF150, PRRT4, PLXNA4, FRMD1, CRHBP, ROPN1B, PLIN1, HSPB6, AADAC, MYOM1, CES1, B3GALT1, CSN3, PPP1R1A, GSTM5, FAM180B, PCOLCE2, CYP1A1, KCNIP2, ACACB, CALB2, KCNA4, G0S2, PTCHD1, PPARG, TTYH1, ACSM5, PKHD1L1, NMUR1, PAMR1, RNF186, WIF1, FABP7, CLCA4, HCAR2, DACT2, PPBP, TIMP4, FMO2, SORBS1, DCT, HS3ST4, ACVR1C, CSN2, PDE3B, SMYD1, KLB, SLC19A3, GABRE, CSN1S1, SLC22A12, CXCL2, DPP6, KLF15, PROKR1, FTMT, CD300LG, SCARA5, OSTN, ASPA, HBB, ANTXRL, GLYAT, MRAP, SPHKAP, SLC2A4, HIF3A, CDH20, MARCO, GPX3, LIPE, GYG2, CA3, VIT, PENK, NNAT, FAM3D, SAA2, CLEC4G, TNXB, ROPN1, C1QTNF9, DEFB132, ADH1C, URAD, IRX6, GABRP, ETV3L, PLIN4, C10orf90, SPRR2F, TRDN, LYVE1, CHRDL1, SLC7A10, SLCO1A2, SULT1C3, ADH1A, CDO1, CA6, SERTM1, HPSE2, CIDEA, LGALS12, ITIH5, CSF3, OXTR, KLHL31, MASP1, FXYD1, ABCD2, GPAM, GPR50, LALBA, RBP4, GPD1, SLC6A2, NPR1, ANGPTL7, FAM107A, TMOD1, SAA2-SAA4, MOGAT1, ALAS2, TMEM132C, RPE65, EPB42, NWD2, CA4, ASPNAT, RASGEF1C, AQP7, ELF5, DGAT2, ADIPOQ, PFKFB1, CPA2, TF, DLK1, ITGA7, FABP9, FHL1, SPX, GDF10

Column: mmc2.xlsx-TableS60-Unnamed_3
Genes (200): PPP1R1A, G0S2, FOSB, EDN3, CASQ2, LALBA, ADH1A, SPHKAP, UGT2B28, SCARA5, ANGPTL7, GSTM5, ACVR1C, SLC7A3, HBA2, KLB, LIPE, IRX1, RBP4, SULT1C3, TNXB, OCA2, LHCGR, TF, ALDH3A1, MAP1LC3C, PENK, FRMD1, CNTNAP3B, CA3, KRT5, GLP2R, CXCL2, APOB, MRGPRX2, COL17A1, GPR12, SMYD1, MRGPRX3, MYOC, SERTM1, SFRP1, DES, LYVE1, PLCZ1, FMO2, EDAR, KLF15, SYNM, CSN2, ADRA1A, STAC2, CPA1, NWD2, GPD1, S100B, PDE1C, TRDN, KCNJ16, DPP6, SMR3B, DCT, SPRR2F, ITIH5, ALDH1L1, SAA2, LGALS12, CIDEA, MASP1, GFAP, SPRR2A, IGFBP1, CLEC4G, BTNL9, HPSE2, FGFBP1, CHRDL1, ROPN1B, SLC19A3, CYP1A1, HSPB7, ALX4, NRG2, SPMIP8, CD300LG, ADH1B, ETV3L, HSD17B13, SLCO1A2, SLC22A12, URAD, GPAM, ROPN1, ADIPOQ, TNNT3, HSPB6, PCOLCE2, PI16, PDK4, AQP7, MYBPC1, EMILIN3, KRT14, ABCA8, NPY2R, SAA1, XAGE3, GABRP, SAA2-SAA4, MIA, C10orf90, WIF1, LRRC3B, CSN3, TCEAL5, KLK5, TSLP, OSR1, RNF186, OVCH2, FTMT, ADH7, AADAC, CES1, ACTG2, GABRA4, FGFBP2, DACT2, SLC6A2, FABP7, CD36, CIDEC, FABP4, BBOX1, TIMP4, AOC3, GLYAT, CLCA4, FAT2, FHL1, CMTM5, PF4, TMEM132C, GRIN2B, CA6, ABCD2, KCNIP2, CRYAB, ADH4, CA4, HIF3A, LEP, MRAP, HEPACAM, RERGL, DSG1, FAM107A, SLC2A4, SPRR2E, GYS2, FEZF2, CSF3, SCN4A, OTC, CSN1S1, FAM180B, SPX, C4BPA, SLC7A10, MYH11, HS3ST4, GYG2, HBB, RNASE7, CDO1, LPL, PAMR1, FXYD1, ANGPTL5, OXTR, ITGA7, GPIHBP1, KLHL31, TMEM100, AKR1B15, PTCHD1, C14orf180, PLIN1, TNMD, CCL14, PMP2, KLK7, CLDN19, CAPZA3, AKR1C2, KRTAP13-4, DEFB132, PLIN4, KRT17, GDF10

Column: mmc2.xlsx-TableS60-Unnamed_7
Genes (198): PRAC2, AMTN, CCL7, GJB2, IFNL3, MMP13, PSAPL1, SIX3, SKA1, FTHL17, CRCT1, CDKN2A, ORM1, MAGEA6, MYBL2, TCHHL1, DPYSL5, MAGEC2, TPX2, TEX15, C4orf51, OR2B6, CSAG1, LHFPL5, PRSS56, NTMT2, HOXB13, SLC26A9, MAGEA3, NT5DC4, PGLYRP4, CEP55, KIF4A, NKX2-5, CCNE1, DLX5, CXCL11, KRT38, CLDN6, PRSS33, MOG, DLX6, MKRN3, CXCL10, S100A7A, FOXG1, MSLN, FSD1, CDCA2, MAGEA12, PGLYRP3, NUF2, KIF18B, PROKR2, KRT75, KIF1A, FGF21, NEK2, NMU, SPDYC, RTP3, UBE2C, AURKB, INA, COX7B2, EPYC, ESX1, IQGAP3, COL10A1, KIF14, MAGEA4, COL9A1, ZNF695, TRIM43, ZNF280A, NCAN, PAX1, CST1, NDC80, SLC15A1, FDCSP, TMEM151A, BARX1, IGF2BP3, MCM10, CFHR4, BIRC5, HORMAD1, C11orf86, EXO1, GABBR2, MMP12, IFNL1, BUB1, CGA, S100P, S100A8, PRDM13, HAO1, ZP4, ZIC5, ASZ1, FOXD3, PCSK1N, RLBP1, KLHDC7B, CASP14, ULBP1, DEPDC1, NKX2-2, GNGT1, NOTUM, TLX1, HAPLN1, KRT34, CCKBR, FABP6, SOX11, GABRA5, SERPINB7, ZFP42, LIX1, ANLN, TLX3, IL36RN, LHX2, LIN28B, ARL14, UNC93A, VRTN, TUBB3, IFNL2, PRAME, SACK1D, ACAN, ERVV-2, TRIML2, COL11A1, IBSP, OR1F1, CT83, IGSF23, VGF, KRT81, VAX1, COL2A1, MAGEA9, KIF2C, HJURP, CDC20, CA9, TRPM8, ROS1, NKX2-3, IFNB1, A2ML1, STRA8, MAGEA1, RAX, FADS6, IGFL3, GABRA3, KRT16, NTSR1, MAGEB1, SERPINB4, MAGEA10, ORM2, PSORS1C2, SPIB, CRYBA2, TRIM15, KLHL34, ACTL8, SLURP1, GBX2, SLC18A3, SBSN, PRB1, ART3, POU4F1, MELK, S100A7, HTR1D, OTOG, C1orf94, DMRTA2, KCNG1, C7orf33, SLC1A6, IVL, PDX1, PAGE2, EN1, GABRQ, C1orf105, PRSS41, KCNJ4

Column: mmc2.xlsx-TableS60-Downregulated
Genes (198): PAGE2, GABRQ, DMRTC2, S100P, TEX19, CCR8, TCL1B, SSX1, MAGEA3, LBP, IFNL3, PNMT, ASIC5, NEU4, CCL7, DDC, PGK2, MAGEC2, CASP14, CNGA2, IVL, OR52E6, BPIFB6, SLURP1, GABRA3, MS4A15, LHX2, SLC24A2, IBSP, NXPH4, C2CD4A, MAGEA6, RAD21L1, KRT20, GNGT1, DPYSL5, MAGEC1, CRISP3, CXCL17, PITX1, CRYBA2, CDC6, PRSS41, TLX3, ISX, CA9, GAL3ST2, COX7B2, ERVV-2, ISL2, LRTM2, RIIAD1, ANLN, CLDN25, ACTL8, TLX1, UBE2C, KRT2, RTBDN, COL11A1, CLEC6A, MAGEA12, KRT75, NGB, DEFB126, PRAME, VGF, CNTNAP2, SOX11, ZP2, CEACAM6, CCL11, NEK2, ONECUT2, GNG13, XIRP1, MUC19, DCD, DCAF4L2, ERVV-1, LRRC15, SCT, PLAC1, S100A7A, HTR1D, HOXC12, LIN28A, MELK, EPYC, KREMEN2, S100A8, BRINP3, PADI3, MNX1, TCHHL1, OR8G3, EFNA2, MAGEA4, NMU, CALML5, NKX2-2, DQX1, CEP55, S100A7, TBX10, CST4, CST1, CCDC60, SACK1D, CTSE, EXO1, FAM9A, NEIL3, IFNL2, CFHR4, CEACAM5, KIF4A, S100A9, KIF1A, FGG, SYNGR4, VCX, UGT2B10, PVALB, ERBB2, MAGEA1, MUC2, TUBB3, PAX7, MYBL2, HJURP, OTOR, HOXC11, BPIFA2, HOXB13, COL10A1, ORM2, SP8, CACNA1B, CDC20B, UPK1A, CNIH2, MMP13, MUC21, TH, SLC30A8, OR2B6, DKK1, CEACAM7, IGFL3, STRA8, FABP6, FCRL4, B4GALNT2, ORM1, PRAC2, CSAG1, CXCL11, WT1, GRM4, CXCL10, FGFR4, PAGE5, SYT13, NTMT2, GRB7, CXCL9, CAMP, SYT5, MUC5AC, ZIC5, CLEC3A, VSTM2L, TMEM151A, GATA5, SRPK3, COL6A5, EPO, UMODL1, GBX2, LHFPL5, ABCC12, GLYATL3, TOP2A, FUT3, CHRNA4, NXPH1, COMP, SOHLH1, SPDYC, NDST4, GJB2, IGF2BP1, ARL14, KRT3, WFDC6, SOX2, RRM2

Column: mmc2.xlsx-TableS60-Unnamed_9
Genes (197): KCNF1, PAX7, EPHA8, HOXB13, PRAC2, BPIFB6, CRYBA2, KREMEN2, CEACAM6, TRH, KLHL1, SBK2, HTR1E, LRTM2, BMPR1B, CLEC3A, WT1, FOXJ1, EPYC, GNGT1, PRLH, BPIFA2, MAGEA3, CHRNA9, HMX2, CIMIP1, OR2B6, CIB3, INSM1, MAGEC2, HAGHL, ISG15, ACTL8, GATA5, FAM25A, TMEM215, CYP2A6, NXPH1, SLC30A8, CAPSL, ADAMTS20, HAPLN1, BEX1, RTBDN, HOXC12, SYT13, NKX2-2, TRPA1, ASCL1, CLEC5A, PLAC1, PRAME, POTEC, SYT5, CGA, PPP2R2C, GJB2, GPR26, TLX1, PITX1, SCT, IFNL2, EMX1, EIF4E1B, NPW, S100A7, MUC5AC, NDST4, SPINK4, CHGA, TRIM72, TUBA3C, NKAIN1, RAMP1, SYT1, CBLN2, HOXC11, CILP2, TMEM82, GPR139, MUC19, BPIFB1, MISP, TYRP1, GP2, NELL1, S100A7A, CCL11, LRRC15, MALRD1, GBX2, MUC2, SLC5A8, GATA4, FABP6, CNTNAP2, PNLIPRP2, CACNG6, MS4A15, CELF3, XKR7, MYOG, GNG13, CST5, RAB26, CST1, SPDYC, COL10A1, DYDC1, TUBA3D, GAL3ST2, COL11A1, CST4, CAMP, NEK2, SLC24A2, CLDN25, ZDHHC22, TUBA3E, CHRNA6, MAGEA1, S100P, CST9L, GRM4, KCNH1, IGFALS, CPLX2, TMEM145, NTMT2, TFF1, HTR1D, PCSK1, RIMS4, TNNT1, MYT1, IBSP, SLC6A4, IL20, EEF1A2, CASP14, ORM1, GAD1, ARTN, MS4A8, CST2, CDC20B, IFNL3, LCN1, ITPKA, PVALB, MAGEA6, CEACAM5, CDK5R2, CSMD3, GLYATL3, NBPF6, CARTPT, COMP, CD177, LGALS9B, SLC22A24, NELL2, DQX1, MAGEA12, KISS1R, CACNG1, VGF, APOBEC4, IL17REL, KCNJ3, GABRG2, FCRLB, CPB1, LIN28A, VSTM2A, NEURL1, HCN2, MATN3, MMP10, LHFPL5, IGFL3, CCDC60, AMER3, MMP13, CSAG1, NBPF4, CNGA2, LAMP5, KLK4, GABRD, CDH7, CST9, RIIAD1, KRT37, MSMB, CHGB, TCL1B

Column: mmc2.xlsx-TableS60-Unnamed_10
Genes (197): EIF4E1B, FABP6, CHRNA6, NKX2-2, KREMEN2, RIMS4, DTL, MAGEA3, OR2B6, KCNF1, KCNJ3, CST5, MSMB, MAGEA6, MAGEA12, RDM1, CEACAM6, TPX2, EMX1, GRM4, ITPKA, CBLN2, LRTM2, NUF2, HS6ST3, HTR1E, CHGA, HCN2, ATP1A3, DMBX1, SPDYC, RIIAD1, CCL11, CLEC3A, GPR139, ASCL1, PRAC2, KRT37, SACK1D, CDH7, COMP, KIF14, TRH, APOBEC4, CALHM1, MAGEA1, TBX10, TPTE, TROAP, PPP2R2C, ERVV-2, CHRNA9, PNLIPRP2, CKAP2L, TMEM151A, BPIFB6, CAMP, COL11A1, EPO, CST1, RRM2, SKA1, COL10A1, POTEC, NPW, BIRC5, CLDN25, HJURP, VSTM2A, CST2, HAPLN1, SLC22A24, KISS1R, NEIL3, NELL1, IL17REL, TOP2A, PITX1, CCL7, CST4, SYT5, NDST4, E2F8, CASP14, GAL3ST2, WT1, GATA5, PRAME, CSAG1, TLX1, LHX2, DCAF4L2, GABRQ, IL20, TMEM145, SBK2, HOXB13, INSM1, MYT1, PCSK1, IBSP, NEK2, KIF20A, TCL1B, MUC2, SSX1, DPYSL5, GBX2, PVALB, BMPR1B, SYT13, CEACAM5, MMP13, TCF24, ASIC5, TMEM82, KLHL1, NELL2, TNNT1, AMER3, RTBDN, IFNL3, CEP55, CGA, MAGEC2, CDC20B, GJB2, BEX1, IFNL2, IGFL3, FOXJ1, AURKA, CDC25C, ADAMTS20, NGB, GATA4, CNTNAP2, TRPA1, GABRA3, CD177, STXBP5L, CIMIP1, HOXC12, SYNGR3, MYBL2, CDK5R2, DQX1, PAGE2, SLC30A8, CACNG6, PBK, SLC24A2, EEF1A2, MS4A8, EXO1, TEX19, UBE2C, CRISP3, NKAIN1, CPLX2, S100A7A, PLAC1, UBE2T, KIF18B, CELF3, DLGAP5, MELK, MS4A15, UHRF1, CXCL11, GLYATL3, ORM1, ACTL8, VGF, S100P, NEURL1, EPYC, GPR26, PAX7, ONECUT2, HMX2, KIF1A, CSMD3, LIN28A, CAMK2N2, TH, GNG13, SOX2, NTMT2, KIF4A, SPINK4, IQGAP3, FAM25A, GNGT1, PGK2, CAPSL, CNGA2

Column: mmc2.xlsx-TableS65-Luminal-A
Genes (175): CCR9, PRSS21, IL36G, KCNV2, MUC19, OR1C1, WDR38, CHRNG, RSPH6A, AKR1B15, NOTO, PBOV1, SFTPA1, KHDC3L, KLK3, FGA, UGT2B17, LGALS9C, SPRR2A, AMIGO3, HTR1E, POU5F2, SCGB3A1, CHRNA9, GJB6, POTEC, TMEM72, ANGPTL3, KBTBD13, SLC9C1, TSPAN16, SPAG6, MUC4, HTR3E, SMLR1, PRH2, SERPINB3, DEFB108B, GUCY2D, RBM20, TDRD1, GCM2, MAGEC3, MYOG, KRT4, CHRND, UGT1A7, OR2B2, OR52E8, SLC35G6, GDAP1L1, SLC28A2, SLC13A1, NXPE4, UGT1A8, RPA4, UGT1A6, KRTAP5-11, LOC102723407, S100A7, TEDDM1, VIL1, UNC5D, OR52B6, FCRLB, OR6F1, OR52D1, GPR15LG, SCGB2A1, SLC15A1, ACTL10, SPMIP2, RNF113B, ADH7, TMPRSS11A, MSLN, CRISP3, RHCG, CLCA2, OR9H1, SLC16A6, FOXJ1, UPK1B, ALDH3A1, TRIM72, GABRR1, NRSN1, A1CF, ASB18, MS4A18, EPS8L3, PKHD1, FOXA2, KCNJ13, ECEL1, OR2B8, OR6B3, SNTN, AWAT2, GPR25, IL17REL, SLC25A2, MUC5AC, UGT2B15, RBFOX3, CCK, MROH9, GAPDHS, BLID, KCTD4, HNF1B, SEBOX, AKR1B10, KIRREL2, CLRN1, LRRC26, RPS4Y1, SFTPB, PLET1, RNF222, DDX3Y, APOBEC4, SLC3A1, GARIN6, ADAM21, FAM177B, IL36A, PVALB, KRT6A, FOXE1, IFNK, TAS2R46, KRT13, ITIH2, FBXW10, KRTDAP, HS3ST6, SPRR2E, OTOP3, BEX1, GRIFIN, OR13G1, FGL1, DDI1, OR52P1, C20orf144, ANKUB1, MAGEA8, BOLL, OR52H1, CA2, CHST4, SLC6A4, CPB2, MZB1, VWC2L, FRG2C, KRT39, TRH, ALOX15B, LPAR3, HNF1A, ARHGAP36, SST, UBQLN3, OR52N1, SMIM18, LACRT, ADAM20, MC4R, GPR151, SULT1C3, REC114, POU3F3, TMPRSS11D

Column: mmc2.xlsx-TableS65-Unnamed_1
Genes (199): GJA1, COQ10B, CD83, HEATR3, RNF122, HBEGF, EYA1, FGFBP2, SPPL2A, RIMS2, LYRM7, SUCLA2, KCNQ5, CH25H, CAPZA2, NPTX2, EGFL6, PLN, TMED5, PROK2, DNAJA2, HSPH1, PRRG1, CCDC68, VPS35, PIM1, IL6, PCSK2, NR4A2, LMCD1, GPR42, HHEX, OSBPL11, MCCC2, FMO3, CARTPT, B4GALT5, C1D, MOSPD2, NR4A3, TMBIM4, HAS1, RFK, NAA50, EPHA3, KLHL1, AKTIP, RNF139, OTUD6B, GNB4, CASP14, PPP3CA, AP3S1, TREM1, USP12, GABARAPL2, RDX, CST5, BTC, OSTM1, SOCS3, ST3GAL5, LONRF3, GDNF, SLFN11, STARD4, UBE2QL1, GABRQ, NMNAT1, SLC25A32, AP1S2, UBL3, FCGR3B, GNGT1, CD109, TDRD9, ID3, SATB2, CSMD3, ATP6V1A, PNP, PRSS1, IL20, CNR1, UBE2B, PHKB, MAGI2, KCNT1, WNT9A, B3GNT5, CCDC60, JMJD6, C2CD4B, TMEM74B, SYT4, LIG4, PRKG2, PTP4A1, KAT2B, CCRL2, CSF3, UBE2D1, THAP2, DES, DACH2, BCAT1, FATE1, FOSL1, VCAM1, RAB12, CNEP1R1, SPRYD7, DPH3, ACTN2, PAX7, LDHC, ELOVL4, PROK1, SNAI1, WDR47, HMGN5, CCNYL1, KLF10, SELE, CSF2, HDIP1, NR4A1, TRDN, CLEC2B, CLC, BAG2, SOX7, PPM1E, TRAM1, DYNLT3, RCAN2, SHISA3, BRD7, TYRP1, SLC2A3, PCDH10, GLS, IMPA1, STEAP1B, LACTB2, THBD, LMO3, CCL8, GTPBP8, DDIT3, RGS16, GKAP1, SGTB, SCG2, ULBP1, RRM2B, IL1B, TNFSF9, FBP2, CD300E, EIF5A2, PTGS2, STX2, PAM, ANKRD1, CCDC43, EGLN1, PDHX, CXCL13, EMC2, RPH3A, CYLD, ULBP2, C11orf96, CHMP2B, GATA4, NEU4, ARL5B, WT1, BASP1, CFHR3, ATP6V1C1, PHYH, ROBO2, C17orf75, OSM, LIMS1, ADAMTS4, TAF13, TMED7-TICAM2, CXCR2, EPHA5, CYCS, PPTC7, FFAR3, NXPE3, LATS2, FAABTP, OSGIN2
